Paper: PMC10160999
Source: Rummagene, which extracts columns of genes from supplementary tables. Genes are given as human symbols even where the study used another organism, and not in the table's order.

Column: pnas.2218033120.sd02.xlsx-Sheet1-PROBE
Caption: Dataset S02 (XLSX)  Click here for additional data file
Genes (168): ABL1, AGPAT4, AJUBA, ALKBH6, AMHR2, ANGPT1, ANKS1B, APOE, APTX, ARHGAP30, ARL4A, ASIC2, ATP2C1, B4GALT2, BCL2L1, BIN1, BMP4, BMP6, BNC2, CAPN1, CCDC85B, CMAS, CNTF, CNTN6, CREB5, CREBL2, CRLF1, CTF1, CYB5D1, DAB1, DCAF11, DIO2, DLX3, DMD, DMTN, ECHDC2, EDN1, EFEMP1, ELF1, EN1, EPHB3, ERBB2, ERG28, ESR1, FAM107B, FAM221A, FBXO11, FER, FERMT1, FES, FIBP, FILIP1, FKBP2, FLI1, FMO1, FOSL2, FOXA1, FZD1, FZD4, GDF7, GLG1, HBZ, HMBS, HOXA10, HOXA2, HOXB6, HOXD10, HSPG2, IER5L, IGFLR1, IKZF2, ILRUN, INHA, INHBB, IRX5, ISL1, JADE1, KLF5, LCOR, LEAP2, LRP1, LYL1, MAML3, MAP4, MBNL1, MCTS1, MECP2, MED26, MEIS2, MFF, MITF, MLEC, MSH5, MSN, MYO19, MYRF, NAA38, NCDN, NECTIN2, NECTIN4, NR5A2, NRGN, NTF4, OARD1, OSM, OSR1, OTOP2, PHF21B, PI15, PIAS1, PILRB, PLA2G1B, PLEKHG6, PPP1R12A, PPP1R21, PRR18, PRRX1, PSD4, PSENEN, RAB3C, RABGAP1, RBM39, RBPMS, RGS12, RHCE, RHOBTB3, RORA, RTF1, SALL1, SAT1, SATB2, SH3GLB2, SH3KBP1, SHKBP1, SIX1, SLC25A13, SLC30A1, SLC41A1, SLC44A1, SLC4A1, SNCA, SORBS1, SOX12, SOX5, SPRED2, SPRY4, SRRM1, SSTR3, SUSD1, SYNCRIP, TACC1, TNXB, TRIM10, TRIM15, TSPAN1, TTBK2, UBR5, UBXN1, USH1G, VGF, VPS29, VSNL1, XPO6, XPR1, ZFPM1, ZNF385B, ZNF703, ZNF800
